Source: Rummagene, which extracts columns of genes from supplementary tables. Genes are given as human symbols even where the study used another organism, and not in the table's order.

Genes (10): DIO2, CENPX, C3, C4A, ACKR2, C5, UBA7, C2, MAB21L3, C6
Column: 12864_2024_10562_MOESM1_ESM.xlsx-Table_S1-Supplementary_Table_S1_Statistics_summary_of_filtered_sequencing_data_from_metagenomics_processing; 12864_2024_10562_MOESM1_ESM.xlsx-Table_S11-Suppementary_Table_S11_Taxonomic_Context_of_antimicrobial_resistance_genes

Paper: PMC11626760
